Paper: PMC11346014
Source: Rummagene, which extracts columns of genes from supplementary tables. Genes are given as human symbols even where the study used another organism, and not in the table's order.

Column: 12885_2024_Article_12795.nxml-Table_4-Variables
Genes (8): ARID1A BRCA2 CDKN2A KRAS RB1 SMAD4 TGFBR2 TP53
